Paper: PMC10359304
Gene lists read by software from the paper's tables and supplementary files (Rummagene). Names were converted to human gene symbols, whatever the organism studied; row order is not kept.

Column: 41598_2023_38766_MOESM1_ESM.docx-3-Unnamed_1; 41598_2023_38766_MOESM1_ESM.docx-6-Cell_marker
Caption: samples were thawed using a 37ºC water bath, washed, and resuspended in 5 ml R**1**  Supplementary Information
Genes (5): KLRK1, KLRC2, KLRC1, NCR3, KIR3DL1
